Paper: PMC4119546
Source: Rummagene, which extracts columns of genes from supplementary tables. Genes are given as human symbols even where the study used another organism, and not in the table's order.

Column: v1.xml-Table_2-Kinase
Genes (16): CSK PTK2B FLT3 PTK2 ITK FGFR1 FLT1 ERBB2 AXL FRK PIM1 ERBB4 RET SRM MET PTK6
